Paper: PMC10528795
Source: Rummagene, which extracts columns of genes from supplementary tables. Genes are given as human symbols even where the study used another organism, and not in the table's order.

Column: foods-12-03348.nxml--Unnamed_0
Caption: of whey within dairy products, labelled from Factor 1 (F1) to Factor 17 (F17). **Table 2**  Competitive factors for the use of whey in the dairy industryF1F2F3F4F5F6F7F8F9F10F11F12F13F14F15F16F17
Genes (10): F5, ATP5PF, F11, F7, F12, F10, F9, F3, F8, F2
